Paper: PMC8688249
Gene lists read by software from the paper's tables and supplementary files (Rummagene). Names were converted to human gene symbols, whatever the organism studied; row order is not kept.

Column: Table_3.xlsx-Sheet1-Unnamed_1
Caption: follows: ΔCT=CT Experimental/NC-CTGAPDH, ΔΔCT=ΔCT Experimental/NC-ΔCTNC, foldchange=2-ΔΔCT. The primers used for qRT-PCR are detailed in **Table S3**  Click here for additional data file
Genes (13): CCL2, CCL3, CCL4, CCL5, CTLA4, CXCL10, CXCL11, CXCL9, GAPDH, HAVCR2, HOXC6, LAG3, TIGIT
